Gene lists read by software from the paper's tables and supplementary files (Rummagene). Names were converted to human gene symbols, whatever the organism studied; row order is not kept.

Genes (62): ALS2, ANG, ANXA11, ARHGEF28, ATXN2, C19orf12, C9orf72, CCNF, CFAP410, CHCHD10, CHMP2B, CHRNA4, CHRNB4, DAO, DCTN1, ELP3, EPHA4, ERBB4, ERLIN2, EWSR1, FIG4, FUS, GLE1, GRN, HNRNPA1, HNRNPA2B1, KCNN1, KIF5A, MAPT, MATR3, MOBP, NEFH, NEK1, OPTN, PFN1, PNPLA6, PON1, PON2, PON3, PRKAR1B, PRPH, PSEN1, SCFD1, SETX, SIGMAR1, SMN1, SMN2, SOD1, SPG11, SQSTM1, SS18L1, TAF15, TARDBP, TBK1, TMEM106B, TREM2, TUBA4A, UBQLN2, UNC13A, VAPB, VCP, ZNF512B
Column: 43587_2024_640_MOESM4_ESM.xlsx-Tab2_-_disease_gene_scores-ALS-FTD

Genes (86): ABCA7, ABI3, ACE, ACP2, ADAM10, ADAMTS1, ADAMTS4, AGFG2, ALPK2, APH1B, APOE, ARHGAP45, BCAM, BCL3, BIN1, C1QTNF4, C4A, CASS4, CBLC, CD2AP, CD33, CD55, CEACAM20, CELF1, CHRNA2, CKM, CLASRP, CLNK, CLPTM1, CLU, CNN2, CNTNAP2, CR1, ECHDC3, EED, EPHA1, EPHB4, FAM131B, FERMT2, GAL3ST4, GPSM3, HESX1, HLA-DPA1, HLA-DQA1, HLA-DRA, HLA-DRB1, HLA-DRB5, HS3ST1, IGSF23, INPP5D, IQCK, KAT8, MAF, MS4A2, MS4A4A, MS4A6A, MS4A7, MTCH2, NDUFS3, NECTIN2, NUP160, NYAP1, PICALM, PILRA, PSMB8, PSMB9, PSMC3, PSMC5, PTK2B, RELB, RIN3, SCIMP, SLC24A4, SORL1, SPI1, STAG3, STYX, TOMM40, TRAPPC14, TREM2, UNC5CL, WDR18, WWOX, YOD1, ZCWPW1, ZKSCAN1
Column: 43587_2024_640_MOESM4_ESM.xlsx-Tab2_-_disease_gene_scores-AD

Genes (162): ABI3BP, ADCY3, AFF1, ALPK2, ANKRD55, ASF1A, ATXN1, B4GALT5, BACH2, BATF, BATF3, BCAS1, BCL6, BCL9L, C1orf52, CAMK2G, CARD11, CBLB, CD200R1, CD226, CD28, CD48, CD58, CD6, CD86, CDHR3, CHST12, CIMAP1B, CLEC16A, CLEC2D, CNR2, CSF2RB, CTSH, CXCR4, CYP24A1, DDX6, DIPK1A, DRAP1, ELMO1, ENTHD1, EOMES, EPPK1, EPS15L1, ERG, ESPN, ETS1, ETV7, EVI5, FCRL3, FOXP1, FRMD6, FUCA2, GATA3, GFI1, GRB2, HBS1L, HHEX, HOXA1, IFI30, IFITM3, IGSF23, IKZF3, IL20RA, IL2RA, IL7R, ILDR1, INAVA, INTS8, IQCB1, IRF8, JADE2, JAK1, JAZF1, KCP, LBH, LCK, LEF1, LIMK2, LPP, LRRC34, LTBR, LY86, MAF, MALT1, MAP3K14, MAPK1, MERTK, MTHFR, MYBPC3, NCF4, NCOA5, NDFIP1, NGRN, NLRC5, NPEPPS, NR1D1, OLIG3, OS9, PDE3B, PDE4A, PHGDH, PHLDB1, PITPNM2, PLEK, PLXNC1, PRDX5, PRM1, PRR5L, PRXL2B, PUS10, RAD51B, RCOR1, RGS14, RGS21, RHOH, RRAS2, RUNX3, SAE1, SH2B3, SLAMF1, SLC2A4RG, SLC30A7, SLC6A16, SLC9B1, SMARCA4, SOCS1, SOX8, SP140, SPMIP7, SPRED2, STAT3, STAT4, SYDE2, TAGAP, TBX6, TCF7, TET2, TGFBR3, THEMIS, TIMMDC1, TNFAIP8, TNFRSF1A, TNFSF14, TNIP3, TOX2, TRAF3, TRIM14, TRIM71, TXK, TYK2, UBXN6, VANGL2, VCAM1, VMP1, WWOX, ZBTB38, ZBTB7B, ZC3HAV1, ZMIZ1, ZNF365, ZNF438, ZNHIT3
Column: 43587_2024_640_MOESM4_ESM.xlsx-Tab2_-_disease_gene_scores-MS

Genes (806): AASDHPPT, ACOT7, ACP1, ACTB, ACTG1, ACTR2, ALDOA, ALDOC, AMD1, ANAPC11, ANP32A, AP1S2, AP2M1, AP2S1, AP3M2, APLP1, APLP2, APP, ARF1, ARF3, ARHGDIG, ARHGEF9, ARL1, ARL3, ARL6IP1, ARL6IP5, ARL8B, ARMCX3, ARPC1A, ARPC2, ARPC3, ARPC5, ARPC5L, ARPP19, ASNSD1, ATL1, ATP1A1, ATP1A3, ATP1B1, ATP2A2, ATP5F1A, ATP5F1B, ATP5F1C, ATP5F1D, ATP5F1E, ATP5IF1, ATP5MC1, ATP5MC2, ATP5MC3, ATP5ME, ATP5MF, ATP5MG, ATP5MJ, ATP5MK, ATP5PB, ATP5PD, ATP5PF, ATP5PO, ATP6AP1, ATP6AP2, ATP6V0B, ATP6V0D1, ATP6V0E2, ATP6V1A, ATP6V1B2, ATP6V1C1, ATP6V1D, ATP6V1E1, ATP6V1F, ATP6V1G1, ATP6V1G2, ATXN7L3B, AZIN1, B3GALT2, BAALC, BAIAP2, BASP1, BCAP31, BEX1, BEX2, BEX3, BEX4, BEX5, BLOC1S2, BLOC1S6, BMERB1, BNIP3, BRK1, BTF3, C11orf87, C12orf57, C1QBP, C1orf115, C1orf52, C2orf80, C9orf78, CA11, CAB39, CACYBP, CALM1, CALM2, CALM3, CALR, CAMK2N1, CAMLG, CANX, CAP1, CAP2, CAPZB, CBX1, CCDC25, CCDC85B, CCK, CCND2, CCNI, CCT2, CCT3, CCT4, CCT5, CCT6A, CCT7, CCT8, CD59, CDC37, CDC42, CDC50A, CDK5R1, CDKN2D, CEND1, CFAP36, CFL1, CHCHD10, CHCHD2, CHGA, CHGB, CHMP3, CHMP4B, CHN1, CISD1, CKB, CLCN4, CLSTN1, CLSTN2, CLTA, CLTC, CLU, CMAS, CNRIP1, COA3, COPRS, COPS7A, COPS9, COX14, COX4I1, COX5A, COX5B, COX6A1, COX6B1, COX6C, COX7A1, COX7A2, COX7A2L, COX7B, COX7C, COX8A, COXFA4, CPE, CPLX1, CREG2, CRYM, CSDE1, CTSB, CTSD, CUTA, CWC15, CXXC5, CYC1, CYCS, DCTN1, DCTN2, DCTN3, DDX1, DDX24, DHCR24, DHRS7, DIRAS2, DKK3, DNAJA1, DNAJA2, DNAJB6, DNAJC6, DNAJC8, DPYSL2, DRAP1, DSE, DSTN, DUSP6, DYNC1LI2, DYNLL1, DYNLL2, DYNLRB1, DYNLT3, EDF1, EEF1A1, EEF1A2, EEF2, EFR3A, EHD3, EID1, EIF1, EIF1AX, EIF1B, EIF2AK1, EIF2S2, EIF3I, EIF3K, EIF3L, EIF4A2, EIF4B, EIF4G2, EIF5, ELAVL2, ELAVL4, ELOB, ELOC, EMC4, ENC1, ENO1, ENO2, EPDR1, EPHB6, EPS15, ERLEC1, ETS2, ETV1, ETV5, FABP3, FAIM2, FAM3C, FAU, FBXL16, FBXO2, FEM1B, FEZ1, FEZ2, FGFR1OP2, FKBP1A, FKBP2, FKBP3, FKBP4, FLOT1, FTH1, FXYD6, FXYD7, G3BP2, GABARAPL1, GABARAPL2, GABRA1, GABRG2, GADD45GIP1, GAP43, GAPDH, GATD3, GDI1, GHITM, GLO1, GLRB, GMFB, GNAO1, GNAS, GNB1, GNG3, GOT1, GPM6A, GPX1, GPX4, GRB2, GRINA, GSTO1, GSTP1, GUCY1B1, GUK1, H2AZ1, H4C3, HACD3, HIGD1A, HINT1, HLF, HMGCS1, HMOX2, HNRNPA3, HNRNPK, HOPX, HSBP1, HSP90AA1, HSP90AB1, HSP90B1, HSPA4, HSPA5, HSPA8, HSPA9, HSPD1, HSPE1, HSPH1, ID2, INA, INPP5F, IPCEF1, ISCU, ITM2B, ITM2C, JPT1, JUN, KCNK1, KIAA0408, KIAA1191, KIF21A, KIF3A, KLC1, KLF9, KLHDC3, KPNB1, KRAS, LAMTOR5, LANCL1, LDHA, LDHB, LGALS1, LMO3, LMO4, LRPAP1, LTAP1, LY6H, MAGED1, MAL2, MAP1B, MAP1LC3A, MAP1LC3B, MAP2K1, MAPK1, MAT2B, MATR3, MBP, MCFD2, MDH1, MDH2, METTL9, MGST3, MICOS10, MICOS13, MLF2, MLLT11, MMD, MOAP1, MOCS2, MORF4L1, MORF4L2, MPC2, MRFAP1, MRFAP1L1, MRPL21, MRPS21, MTCH1, MTPN, MTURN, MYL12B, MYL6, NACA, NAP1L1, NAP1L2, NAP1L3, NAP1L5, NAPA, NAPB, NAPG, NARS1, NCALD, NCOA7, NDFIP2, NDRG3, NDRG4, NDUFA1, NDUFA11, NDUFA12, NDUFA13, NDUFA3, NDUFA5, NDUFA6, NDUFA8, NDUFAB1, NDUFAF3, NDUFAF4, NDUFB1, NDUFB10, NDUFB11, NDUFB2, NDUFB4, NDUFB5, NDUFB6, NDUFB7, NDUFB9, NDUFC1, NDUFC2, NDUFS2, NDUFS3, NDUFS5, NDUFS7, NDUFV1, NECAP1, NEDD8, NEFH, NEFL, NEFM, NEUROD6, NGRN, NHP2, NICOL1, NKIRAS1, NLRP1, NME1, NPM1, NPTN, NPTX1, NREP, NRGN, NRN1, NRSN1, NSF, NSG1, NSG2, NUAK1, NUCKS1, NUDC, NUDT3, OAT, OAZ1, OCIAD1, OLA1, OLFM1, OPTN, OTUB1, PA2G4, PAFAH1B2, PAIP2, PAK1, PARK7, PCBP1, PCDH17, PCMT1, PCNP, PCP4, PCSK1, PCSK1N, PDHA1, PDP1, PEA15, PEBP1, PEG10, PEG3, PFDN1, PFDN5, PFKM, PFKP, PFN2, PGAM1, PGK1, PGM2L1, PGRMC1, PIK3R1, PIN1, PINK1, PITHD1, PJA2, PKIA, PKM, PLEKHB2, PLK2, PNMA1, PNMA2, PNMA8A, POLR2K, POMP, PPA1, PPDPF, PPIA, PPID, PPM1G, PPP1CB, PPP1R7, PPP2CA, PPP2R1A, PPP3CB, PPP3R1, PRDX1, PRDX2, PRDX5, PREPL, PRKAR1A, PRKAR1B, PRKCB, PRNP, PRPF19, PRXL2A, PSAP, PSMA4, PSMA7, PSMB1, PSMB3, PSMB4, PSMB5, PSMB6, PSMB7, PSMC3, PSMC5, PSMD12, PSMD2, PSMD7, PSMD8, PTGES3, PTMA, PTMS, PTP4A2, PYURF, QDPR, RAB11A, RAB14, RAB1A, RAB2A, RAB3A, RAB3C, RAB6B, RABAC1, RAC1, RACK1, RAD21, RAD23A, RALB, RALBP1, RAN, RAP2A, RASD1, RBX1, RCN2, REEP5, RETREG1, RFK, RGS4, RHBDD2, RHEB, RNF11, RNF187, RNF6, RPH3A, RPL10, RPL10A, RPL11, RPL12, RPL13, RPL13A, RPL14, RPL15, RPL18, RPL19, RPL22, RPL23, RPL23A, RPL24, RPL26, RPL27, RPL27A, RPL28, RPL3, RPL30, RPL31, RPL32, RPL34, RPL35, RPL35A, RPL36, RPL36AL, RPL37, RPL37A, RPL38, RPL4, RPL41, RPL5, RPL6, RPL7A, RPL8, RPL9, RPLP0, RPLP1, RPLP2, RPS11, RPS12, RPS13, RPS14, RPS15, RPS15A, RPS16, RPS18, RPS19, RPS2, RPS20, RPS21, RPS23, RPS24, RPS25, RPS27A, RPS28, RPS29, RPS3, RPS4X, RPS5, RPS6, RPS7, RPS8, RPS9, RPSA, RRAGA, RSL1D1, RSL24D1, RTL8C, RTN1, RTN3, RTN4, RUNDC3A, S100A6, SAP18, SARAF, SBDS, SCD5, SCG2, SCG3, SCG5, SCN1B, SCN2B, SCOC, SCRN1, SEC31B, SEC62, SELENOH, SELENOT, SELENOW, SERBP1, SERF2, SERINC1, SERINC3, SERPINE2, SERPINI1, SET, SEZ6L2, SGTB, SH3BGRL3, SKP1, SLC17A7, SLC22A17, SLC25A3, SLC25A4, SLC25A5, SLC25A6, SLIRP, SLU7, SMIM26, SMIM43, SMS, SNAP25, SNCA, SNCB, SNN, SNRPD2, SNU13, SNX10, SNX3, SOD1, SOD2, SPARCL1, SPCS1, SPCS3, SPRYD3, SRP14, SRP9, SRSF3, SSB, SSR3, ST13, STMN1, STMN2, STMN3, STMN4, STRAP, STUB1, STX1A, STXBP1, SUB1, SUCLG1, SULT4A1, SUMO1, SUMO2, SUMO3, SV2A, SVIP, SYT1, SYT11, SYT4, TAF13, TAF7, TAGLN3, TAX1BP1, TBCB, TCEAL1, TCEAL2, TCEAL4, TCEAL7, TCEAL8, TCP1, TERF2IP, TGOLN2, THY1, TKT, TLE5, TMA7, TMEM14A, TMEM160, TMEM183A, TMEM35A, TMEM59L, TMEM70, TMSB10, TMSB4X, TMX4, TOLLIP, TOMM20, TOMM7, TPI1, TPM3, TPRG1L, TPT1, TRIM23, TRIM37, TRIR, TRMT112, TSC22D1, TSLIG3A, TSPAN13, TSPAN7, TSPYL1, TSR2, TTC1, TTC9B, TUBA1A, TUBA1B, TUBA4A, TUBB, TUBB2A, TUBB4A, TUBB4B, TUFM, TXN, UBA52, UBB, UBC, UBE2K, UBE2N, UBE2V2, UBL5, UCHL1, UGP2, UHMK1, UQCR10, UQCRB, UQCRC1, UQCRFS1, UQCRH, UQCRQ, UROD, USP11, USP46, VAMP1, VAMP2, VAPA, VBP1, VDAC1, VDAC2, VDAC3, VPS35, VSNL1, VTI1B, VXN, WASL, WBP2, WDR47, WIPI2, WSB2, XRCC6, YPEL5, YWHAB, YWHAE, YWHAG, YWHAH, YWHAQ, YWHAZ, ZFAND5, ZMAT2, ZMAT3, ZNF365
Column: 43587_2024_640_MOESM4_ESM.xlsx-Tab3_-_Exc_upregulated_genes-EXCALL

Genes (137): ADAMTS2, AFF3, AIG1, ANAPC16, ARHGAP26, ARHGEF3, ASTN2, ATXN1, AUTS2, CA10, CACNG2, CADPS, CALM2, CALN1, CAP2, CBLN2, CCNI, CDH13, CDHR3, CLSTN2, CNTNAP2, COL5A2, CPNE4, CUX1, CUX2, DLGAP2, DOCK4, DSCAM, DSCAML1, EIF4A2, ELAVL4, ENTREP2, FAM135B, FGF14, FHIT, FLRT2, FRAS1, FRMD4A, GABRA1, GABRB3, GABRG3, GALNT17, GAP43, GRID2, GRIN2A, GRM3, HIVEP3, HSP90AA1, HSP90AB1, IGFL4, IPCEF1, KAZN, KCND2, KCNJ6, KCNMA1, KCNQ5, KCTD16, KLHL29, LAMA2, LARGE1, LDB2, LDLRAD4, LMO4, LPP, LRP1B, LRRC4C, LRRN2, LSAMP, MAML2, MAN1A1, MKLN1, MSRA, NALF1, NEB, NEFL, NPAS1, NRG1, NRG3, NRSN1, NRXN3, NTRK2, NUAK1, OPCML, OSBPL3, PBX1, PDE10A, PGM2L1, PHACTR1, PITPNC1, PLCH1, PLXNA4, POLN, POU6F2, PPM1E, PRICKLE1, PRICKLE2, PRKCB, PRKCE, PTPRT, RAB3C, RBFOX1, RBFOX3, ROBO2, RORA, RORB, RTN4RL1, SCAI, SDK1, SEMA3C, SEZ6L, SFMBT2, SGCZ, SIPA1L3, SLC35F1, SNTG1, SNX3, SORCS1, SPHKAP, SPTBN4, ST8SIA5, STMN2, TENM4, TFDP2, TMEM178B, TRHDE, TTN, UNC5D, VAMP2, XKR6, XYLT1, YWHAB, YWHAG, YWHAH, ZBTB16, ZMYND8, ZNF385D, ZNF804B
Column: 43587_2024_640_MOESM4_ESM.xlsx-Tab3_-_Exc_upregulated_genes-EXC0

Genes (119): ACYP2, ALDOA, ATP5F1A, ATP5MC1, ATP5MC3, ATP5PF, C12orf57, CALM2, CAMLG, CCK, CKB, COX5A, COX6C, COX7C, COXFA4, DUSP6, DYNLL1, EIF3K, EIF3L, EIF4A2, ETV1, ETV5, FAM3C, FBXO9, GABARAPL2, GNG3, GPX4, GUK1, H2AZ1, HINT1, HOPX, HPCA, HSPA8, IFITM10, ISCU, ITM2B, JUN, LDHA, MAL2, MBP, MDH1, MGST3, NDUFA11, NDUFA13, NDUFAB1, NDUFB11, NDUFB2, NDUFC2, NEUROD6, NPM1, NREP, NRN1, NRSN1, OAZ1, PCP4, PCSK1N, PGAM1, PPA1, PPIA, PRDX5, PSMA6, RHEB, RPL10A, RPL12, RPL13, RPL13A, RPL15, RPL23, RPL23A, RPL26, RPL27, RPL3, RPL30, RPL34, RPL36AL, RPL37A, RPL4, RPL6, RPL7A, RPS12, RPS13, RPS14, RPS16, RPS18, RPS19, RPS2, RPS21, RPS23, RPS27A, RPS3, RPS3A, RPS4X, RPS7, RPS9, RPSA, RSL24D1, RXFP1, SCG2, SELENOH, SELENOW, SERPINE2, SFPQ, SLC25A3, SMIM43, SMYD2, SNCA, SNCB, STMN4, SUMO2, TMSB10, TMSB4X, TOMM7, TSLIG3A, TUBA1A, TUBB2A, UBB, UCHL1, UQCRFS1, UQCRQ
Column: 43587_2024_640_MOESM4_ESM.xlsx-Tab3_-_Exc_upregulated_genes-EXC1

Genes (201): ABHD3, ACACA, ADAMTS16, ADAMTS2, AFF3, AGAP1, AK5, ANAPC16, ARHGAP26, ARL15, ASTN2, ATXN1, AUTS2, CACNA1C, CACNG3, CADPS, CALN1, CAMK1D, CBLN2, CCDC3, CCND3, CCNY, CDH22, CDHR3, CDR2, CELF2, CELF4, CERS4, CHN2, CHRM3, CHSY3, CLASP1, CLIP2, CLSTN2, CNNM2, CNTN4, CNTN6, COL24A1, COL5A2, CORO2B, CPEB3, CPNE4, CSMD1, CTNNA2, DDAH1, DGKG, DIAPH2, DLGAP1, DLGAP2, DMD, DNAH6, DPP10, DSCAM, EFNA5, ELAVL2, ELAVL4, ENC1, EXT1, FAM135B, FARS2, FBXL20, FGF12, FGF14, FHIT, FLRT2, FMNL2, FRAS1, FRMD4A, FRMPD4, FSTL5, GALNT17, GALNTL6, GFOD1, GPATCH8, GRIA1, GRID2, GRIK4, GRIP1, GULP1, HIVEP3, HMGB1, HRK, HS3ST2, HS3ST5, HSP90AA1, HSP90AB1, HTR1E, IGFL4, IPCEF1, KAZN, KCNB2, KCNC2, KCNH7, KCNK1, KCNMA1, KCNQ3, KCNQ5, KCTD16, KHDRBS3, KLHL29, KSR2, LARGE1, LDB2, LDLRAD4, LHFPL2, LHFPL6, LIMCH1, LMO4, LRFN2, LRP1B, LRRN2, LSAMP, MAN1A1, MCTP1, MICAL2, MICAL3, MKLN1, MKX, MSRA, NALF1, NAPB, NKAIN2, NPAS1, NRG1, NRG3, NRP1, NRXN3, NTM, OPCML, OPRM1, PACS1, PBX1, PDE4D, PEX5L, PFKP, PHACTR1, PID1, PLCB1, PLCH1, PLEKHA1, PLXNA2, PLXNA4, POLN, PPM1E, PRICKLE2, PRKAG2, PRKCA, PRKCB, PRKCE, PRUNE2, PTPRE, PTPRT, RAB27B, RAB3C, RALYL, RAP1GAP2, RBFOX1, RBFOX3, RERE, RGS6, ROBO2, RXFP1, SEZ6L, SGK1, SGSM1, SLC35F3, SLIT3, SMYD3, SNAP25, SNED1, SNX31, SORCS1, SOX5, SPATA22, SPHKAP, SPTBN4, SSBP3, SSH2, ST6GALNAC5, ST8SIA5, STMN2, SV2B, SYP, TAOK1, TCERG1L, TFDP2, THRB, TLN2, TMEFF2, TMEM232, TMTC1, TSHZ2, TSLIG1, VAMP2, WWOX, XKR6, XYLT1, ZBTB16, ZDHHC14, ZMYND8, ZNF385D
Column: 43587_2024_640_MOESM4_ESM.xlsx-Tab3_-_Exc_upregulated_genes-EXC2

Genes (131): AASDHPPT, ALDOA, ARPP19, ATP5F1A, ATP5F1E, ATP5MC3, ATP5MJ, ATP5MK, ATP5PF, ATP5PO, BEX1, BEX3, BRK1, C11orf87, C1orf52, CALM2, CALM3, CAMLG, CCK, CDC42, CDH13, CKB, COX4I1, COX5A, COX6C, COX7A2, COX7C, COXFA4, DDX17, DSE, DUSP6, DYNLL1, EIF4A2, ELMOD1, ENC1, EPHB6, ETV5, FAM3C, FRA10AC1, GABARAPL2, GPX4, H2AZ1, HINT1, HSPA8, ITM2B, LDHA, MDH1, MGST3, MOAP1, MTCH1, NACA, NAPB, NDUFAB1, NDUFB2, NDUFC2, NDUFV1, NREP, NRSN1, NSG2, OAZ1, OLFM1, PCMT1, PCP4, PCSK1N, PEA15, PGM2L1, PSMB6, RAB3A, RAB3C, RASGRF2, RPL10A, RPL12, RPL13, RPL13A, RPL14, RPL15, RPL23, RPL24, RPL26, RPL27, RPL3, RPL30, RPL31, RPL32, RPL34, RPL35A, RPL37A, RPL5, RPL6, RPL7A, RPS12, RPS13, RPS14, RPS15, RPS15A, RPS18, RPS21, RPS23, RPS27A, RPS3, RPS3A, RPS4X, RPS6, RPS7, RPS9, SARAF, SCG2, SEC31B, SELENOW, SERPINI1, SLC25A3, SLIRP, SNCA, SOD1, STMN4, SUB1, TMEM14A, TMSB10, TMSB4X, TOMM20, TOMM7, TPT1, TUBA1A, TUBA1B, TUBA4A, TUBB2A, UBB, UCHL1, UQCRQ, VAMP2, VDAC1
Column: 43587_2024_640_MOESM4_ESM.xlsx-Tab3_-_Exc_upregulated_genes-EXC3

Genes (206): AASDHPPT, ALDOA, AP2M1, ARL6IP1, ATP1B1, ATP5F1A, ATP5F1E, ATP5IF1, ATP5MC3, ATP5MG, ATP5MK, ATP5PF, ATP6AP2, BAIAP2, BEX1, BEX3, BMERB1, CACYBP, CALM1, CALM2, CALM3, CAMLG, CAP2, CCK, CFL1, CHGA, CHN1, CKB, CLSTN2, CNR1, COPS9, COX4I1, COX5A, COX5B, COX6A1, COX6C, COX7C, COXFA4, CPE, CYCS, DCC, DLC1, DNAJA1, DYNLL1, EID1, EIF1, EIF4A2, ELOB, ENC1, ENO2, FAU, FXYD6, GABARAPL2, GAP43, GAPDH, GRIA1, GRID2, H4C3, HINT1, HS3ST2, HSP90AA1, HSP90AB1, HSP90B1, HSPA5, HSPA8, HSPH1, INPP5F, ITM2B, KCNJ6, KCNK1, KLC1, LMO4, LSAMP, LY6H, MAN1A1, MBP, MDH1, MOAP1, MTCH1, NACA, NAP1L2, NAPB, NDUFA13, NDUFB10, NDUFB2, NDUFS5, NEFL, NEUROD6, NME1, NPTX1, NRN1, NRSN1, NSF, NUAK1, OAZ1, OLFM1, PCMT1, PCSK1N, PDP1, PEA15, PEBP1, PEG10, PFDN5, PFKP, PGM2L1, PGRMC1, PKM, PNMA2, PPIA, PPP2CA, PRICKLE1, PRKAG2, PRKCB, PSMA7, PTGES3, RAB3A, REEP5, RGS4, RIPOR2, RPH3A, RPL10A, RPL13, RPL13A, RPL14, RPL15, RPL19, RPL23, RPL24, RPL26, RPL27, RPL27A, RPL3, RPL30, RPL31, RPL32, RPL34, RPL35, RPL35A, RPL37A, RPL38, RPL4, RPL5, RPL7A, RPS11, RPS12, RPS13, RPS14, RPS15, RPS16, RPS18, RPS19, RPS20, RPS21, RPS23, RPS25, RPS27A, RPS29, RPS4X, RPS6, RPS7, RTN3, RTN4, SARAF, SCG2, SCG5, SELENOW, SERPINI1, SGK1, SKP1, SLC17A7, SLC25A3, SLC25A4, SLC25A6, SNAP25, SNCA, SNED1, SOD1, STMN1, STMN2, TAOK1, THY1, TMEM59L, TMSB10, TMSB4X, TOMM20, TPI1, TPM3, TPT1, TUBA1A, TUBA1B, TUBA4A, TUBB2A, UBB, UCHL1, UGP2, UQCRB, UQCRH, UQCRQ, VAMP2, VDAC1, VSNL1, XYLT1, YWHAB, YWHAG, YWHAH, ZMYND8
Column: 43587_2024_640_MOESM4_ESM.xlsx-Tab3_-_Exc_upregulated_genes-EXC4

Genes (216): AASDHPPT, ALDOA, AP2M1, APP, ARF3, ARL6IP1, ARL8B, ARPC1A, ARPP19, ATP1B1, ATP5F1A, ATP5F1E, ATP5MC1, ATP5MC3, ATP5ME, ATP5MG, ATP5MJ, ATP5PF, ATP6AP2, ATP6V0B, ATP6V1A, ATP6V1E1, B3GAT2, BEX1, BEX3, BEX4, BMERB1, CACYBP, CALM1, CALM2, CALM3, CAMLG, CAP2, CCK, CCN2, CDC42, CELF4, CFL1, CHN1, CKB, CLTC, CNRIP1, COX4I1, COX5A, COX6C, COX7C, COXFA4, CPE, CRYM, CYCS, DNAJA1, DSTN, DUSP6, DYNLL1, EGR1, EID1, EIF1B, EIF4A2, EIF4G2, ELAVL4, ENC1, ENO2, ETV5, FGFR1, G3BP2, GABARAPL2, GABBR1, GABRA1, GAP43, GAPDH, GHITM, GNAO1, GNAS, GOT1, H4C3, HINT1, HSP90AA1, HSP90AB1, HSP90B1, HSPA8, HSPH1, INA, INPP5F, IPCEF1, ITM2B, KLC1, LDHA, LMO3, LMO4, LY6H, MBP, MDH1, MGAT4C, MOAP1, MORF4L1, MTCH1, MTPN, MTURN, NAP1L2, NAP1L5, NAPB, NCALD, NDUFA1, NDUFA3, NDUFA5, NDUFS5, NEUROD6, NPTN, NR4A2, NREP, NRN1, NSF, NUAK1, OAZ1, OLFM1, PAIP2, PCP4, PCSK1, PCSK1N, PEBP1, PFN2, PGM2L1, PMEPA1, PNMA2, PNMA8A, PPIA, PPP2CA, PPP3R1, PRKAR1A, PRKAR1B, PSMA7, RAB3A, RAB3B, RAB6B, RAC1, RAN, RAP2A, RCAN2, REEP1, REEP5, RGS4, RNF220, RPH3A, RPL13, RPL15, RPL19, RPL23, RPL24, RPL26, RPL27, RPL3, RPL31, RPL32, RPL34, RPL35A, RPL37A, RPL38, RPL5, RPL7A, RPLP2, RPRM, RPS12, RPS14, RPS15, RPS20, RPS21, RPS23, RPS27A, RPS4X, RTN3, RTN4, SARAF, SATB1, SCN2B, SCOC, SELENOW, SERINC1, SEZ6L2, SKP1, SLC17A7, SLC25A3, SLC25A4, SNAP25, SNCA, SNCB, SNX10, SNX3, SOD1, STMN1, STMN2, SV2A, SYT4, THY1, TMSB10, TMSB4X, TOMM20, TPI1, TPT1, TSPAN13, TSPAN7, TUBA1A, TUBA1B, TUBA4A, TUBB2A, UBB, UBL5, UCHL1, UQCRQ, VAMP2, VCAN, VDAC1, VPS35, VSNL1, YWHAB, YWHAG, YWHAH
Column: 43587_2024_640_MOESM4_ESM.xlsx-Tab3_-_Exc_upregulated_genes-EXC5

Paper: PMC11257952 (part 1 of 2)
